Paper: PMC8916958
Source: Rummagene, which extracts columns of genes from supplementary tables. Genes are given as human symbols even where the study used another organism, and not in the table's order.

Column: 41592_2022_1412_MOESM8_ESM.xlsx-Fig3c-Unnamed_6
Genes (110): PNMA2, P2RX7, PRICKLE2, TMEM144, PDE7B, GLIS3, NHSL1, CDH13, PLP1, ST18, MLIP, RFX4, ITM2A, ID3, MGLL, GPC6, ABHD18, UCHL1, KIFAP3, CDK18, ANKRD44, ABCA8, AQP4, SPP1, SRGN, LARGE1, RANBP3L, ADGRL2, RBMS3, GJA1, COL4A5, SHROOM3, ASPA, CHSY3, STMN4, VAMP5, NLGN4X, P2RY14, MBNL1, GRIK2, PLCB4, SLCO1C1, CSMD1, MOB3B, GRIP1, GALNT13, THY1, PIBF1, TAGLN3, CA11, ARID4A, SLC5A11, INPP5D, SLCO2B1, KDM4C, USP54, NOVA1, FBXL7, BAALC, CDH8, COXFA4L2, ADIRF, HOPX, EXOC6, CLDN5, DENND5B, MYL9, SYNDIG1, PDGFRB, CAMK2A, APBB1IP, CRYAB, CNDP1, GAP43, ZNF385B, FGF14, IFI27, PDE1A, MYT1L, ARHGAP15, SLC9A9, CRIP2, S100B, JPH4, ADAM28, OLFM1, ENG, ACSBG1, BCAS1, GLUL, ST8SIA5, RNASE1, NHERF2, ATP8B4, SLC8A1, IPCEF1, BST2, FAM13C, RIN2, S100A6, APOD, CREB5, WWTR1, RCAN2, CALD1, CD74, SLC25A18, GARNL3, GNG3, ITSN1
